Gene lists read by software from the paper's tables and supplementary files (Rummagene). Names were converted to human gene symbols, whatever the organism studied; row order is not kept.

Genes (9): AURKA, BMAL1, CAPG, DPP4, EIF2AK4, HSPB1, LAMP2, PGD, SESN2
Column: Table7.XLSX-Sheet1-Table_S7_The_calculated_coefficient_of_the_nine_FRGs
Caption: Click here for additional data file

Genes (55): ABCC1, AKR1C1, AKR1C3, ALB, ALOX5, ANGPTL7, ATG7, ATP6V1G2, AURKA, BID, BMAL1, CAPG, CAV1, CBS, CD44, CEBPG, CISD2, CYBB, DPP4, EIF2AK4, FTL, G6PD, GCH1, HAMP, HMGB1, HMOX1, HSPA5, HSPB1, LAMP2, MAP3K5, MT3, MTDH, MTOR, MUC1, NCF2, NNMT, NOX4, NQO1, NRAS, PCK2, PGD, PLIN2, PRDX1, PRDX6, PRKAA1, RIPK1, RRM2, SAT1, SCD, SCP2, SESN2, SLC1A4, SLC1A5, SLC38A1, SLC40A1
Column: Table6.XLSX-Table_S1-Table_S6_Fifty-five_intersecting_prognostic_FRGs
Caption: Click here for additional data file

Genes (210): AMBRA1, APOL1, ARNT, ARSA, ARSB, ATF4, ATF6, ATG10, ATG12, ATG16L1, ATG16L2, ATG2A, ATG2B, ATG3, ATG4A, ATG4B, ATG4C, ATG4D, ATG5, ATG7, ATG9A, ATG9B, ATIC, BAG1, BAG3, BAK1, BAX, BCL2, BCL2L1, BECN1, BID, BIRC5, BIRC6, BNIP1, BNIP3, BNIP3L, CALCOCO2, CAMKK2, CANX, CAPN1, CAPN10, CAPN2, CAPNS1, CASP1, CASP3, CASP4, CASP8, CCL2, CCR2, CD46, CDKN1A, CDKN1B, CDKN2A, CFLAR, CHMP2B, CHMP4B, CLN3, CTSB, CTSD, CX3CL1, CXCR4, DAPK1, DAPK2, DDIT3, DIRAS3, DLC1, DNAJB1, DNAJB9, DRAM1, EDEM1, EEF2, EEF2K, EGFR, EIF2AK2, EIF2AK3, EIF2S1, EIF4EBP1, EIF4G1, ERBB2, ERN1, FADD, FAS, FKBP1A, FKBP1B, FOS, FOXO1, FOXO3, GAA, GABARAP, GABARAPL1, GABARAPL2, GAPDH, GNAI3, GOPC, GRID1, GRID2, HDAC1, HDAC6, HGS, HIF1A, HSP90AB1, HSPA5, HSPA8, HSPB8, IFNG, IKBKB, IKBKE, IL24, IRGM, ITGA3, ITGA6, ITGB1, ITGB4, ITPR1, KIF5B, KLHL24, LAMP1, LAMP2, MAP1LC3A, MAP1LC3B, MAP1LC3C, MAP2K7, MAPK1, MAPK3, MAPK8, MAPK8IP1, MAPK9, MBTPS2, MLST8, MTMR14, MTOR, MYC, NAF1, NAMPT, NBR1, NCKAP1, NFE2L2, NFKB1, NKX2-3, NLRC4, NPC1, NRG1, NRG2, NRG3, P4HB, PARP1, PEA15, PELP1, PEX14, PEX3, PIK3C3, PIK3R4, PINK1, PPP1R15A, PRKAB1, PRKAR1A, PRKCD, PRKCQ, PTEN, PTK6, RAB11A, RAB1A, RAB24, RAB33B, RAB5A, RAB7A, RAC1, RAF1, RB1, RB1CC1, RELA, RGS19, RHEB, RPS6KB1, RPTOR, SAR1A, SERPINA1, SESN2, SH3GLB1, SIRT1, SIRT2, SPHK1, SPNS1, SQSTM1, ST13, STK11, TBK1, TM9SF1, TNFSF10, TP53, TP53INP2, TP63, TP73, TSC1, TSC2, TUSC1, ULK1, ULK2, ULK3, USP10, UVRAG, VAMP3, VAMP7, VEGFA, VMP1, WDFY3, WDR45, WIPI1, WIPI2, ZFYVE1
Column: Table8.XLSX-Sheet1-Table_S8_The_correlations_of_210_ARGs_with_the_risk_score_were_assessed_by_the_Pearson_correlation_coefficient
Caption: Click here for additional data file

Paper: PMC9086515
